Paper: PMC12032907
Gene lists read by software from the paper's tables and supplementary files (Rummagene). Names were converted to human gene symbols, whatever the organism studied; row order is not kept.

Column: mmc1.docx-0-Genes
Genes (7): FOS CCND1 RHOA FN1 CSF1 PIK3R1 FGF3

Column: mmc1.docx-1-Gene
Genes (89): ITGAV FN1 GMFB NR2F2 LCNL1 ANP32B ISG15 SERPINA3 KLF12 IL1RN FGF3 CACYBP ACVR2A CREB1 BLVRB PIK3R1 SAA2 RARB DDX50 HSPA1A CCND1 DOCK9 SLC40A1 SEMA6A APOL3 KLRB1 IKBKB INHBE VIPR1 NCK2 KITLG LRRN3 RCOR3 ADA2 B3GAT1 PSMD10 TEK HLA-DOA FAS FDX1 C8G LTBR IFNAR1 WNT5A PRLH GCGR ACVR1B PPP3CB PPP3CA VEGFB TAP2 CD81 LRFN4 WFDC2 EWSR1 PPM1H TRD SMAD2 HLA-DMB CD14 ERAP1 HDGF CREBZF FABP5 LIME1 CRH TNFRSF10B CRP IFI30 CXCL14 FOS OBP2B STX16 BRD8 JAK1 NR4A1 GALR3 PTGIS CRIM1 CSF1 CTNS NFATC3 HLA-F TYMP VSNL1 CCL16 CYBB RHOA FCER1G

Column: mmc1.docx-2-Gene
Genes (19): STX16 NR4A1 EWSR1 GMFB CYBB CREBZF PPP3CA CRP SERPINA3 FAS SAA2 FOS HSPA1A IKBKB C8G NCK2 ACVR2A GALR3 DOCK9
